Paper: PMC8269435
Source: Rummagene, which extracts columns of genes from supplementary tables. Genes are given as human symbols even where the study used another organism, and not in the table's order.

Column: ijms-22-06885.nxml--Symbol
Caption: study. These mechanistic biomarkers covering different molecular mechanisms associated with ADPKD are listed in **Table 2**  Listing of the 8 selected biomarkers along with information on molecular function and pathway assignment. Information on ELISAs used for measurements, sample matrix and dilution is provided in additionAGTAPLNAVPEGFTGFB1TNFVEGFAVIM
Genes (8): EGF, APLN, VEGFA, AGT, TGFB1, AVP, TNF, VIM
